Paper: PMC11382059
Gene lists read by software from the paper's tables and supplementary files (Rummagene). Names were converted to human gene symbols, whatever the organism studied; row order is not kept.

Column: main.nxml-Table_1-Gene_names
Genes (80): ACO2, AIFM1, ALKBH5, BRD4, CAT, CCDC6, CCT3, CDK1, CDKN2A, CHCHD3, CISD1, CKB, DLD, DNAJB6, EGLN1, ELAVL1, ENO1, FAF2, FASN, FH, G3BP1, GAPDH, GATA6, GSTP1, HDLBP, HNRNPL, HSPH1, IDH1, IDH2, KRT18, LTF, MAPK1, MAT2A, MIF, MTDH, MTHFD2, NDRG1, NEDD4L, P4HA1, PARK7, PARP1, PCBP1, PDIA4, PGRMC1, PHB2, PHGDH, PLP1, PLP2, PRDX1, PRDX2, PRDX4, PRDX6, PRMT5, PSMD4, PTBP1, QSOX1, RAB7A, RBM15, RBM15B, RPS7, S100A8, SETD1A, SFXN1, SLC25A11, SLC3A2, SNX3, SQSTM1, SSBP1, TP53, TSLIG3A, TXN, UBA1, VCP, VDAC1, VDAC2, VIM, VPS4A, VPS4B, YY1, YY2
